Paper: PMC11761257
Gene lists read by software from the paper's tables and supplementary files (Rummagene). Names were converted to human gene symbols, whatever the organism studied; row order is not kept.

Column: mmc1.docx-2-Genomic_alteration
Genes (11): BAP1 FANCC PALB2 ARID1A BRCA2 CHEK2 BRCA1 ATM MRE11 BARD1 NBN
